Source: Rummagene, which extracts columns of genes from supplementary tables. Genes are given as human symbols even where the study used another organism, and not in the table's order.

Genes (8): BIRC5, BMP2, EDNRA, NRG3, OAS1, PLAUR, PLSCR1, PPP3CB
Column: ijgm-14-8611.nxml--IRG1
Caption: Data on 1119 patients with Grade II/III glioma were included in the analysis (Supplementary **Table 1**)  Model Information About IRGPIBMP2KLRC2CXCL12FAM3COSMRPGFNRP2NR2E1

Genes (8): BMP2, CXCL12, FAM3C, KLRC2, NR2E1, NRP2, OSMR, PGF
Column: ijgm-14-8611.nxml--IRG2
Caption: Data on 1119 patients with Grade II/III glioma were included in the analysis (Supplementary **Table 1**)  Model Information About IRGPIBMP2KLRC2CXCL12FAM3COSMRPGFNRP2NR2E1

Paper: PMC8627264
